Paper: PMC12553243
Source: Rummagene, which extracts columns of genes from supplementary tables. Genes are given as human symbols even where the study used another organism, and not in the table's order.

Column: 12864_2025_12158_MOESM16_ESM.xlsx-Table_S18-Unnamed_1
Genes (386): AARS1 ABCB10 ABCB8 ABCE1 ABHD4 ACACB ACADM ACADSB ACO1 ACO2 ACSL1 ACSL5 AFG3L2 AGPAT4 AIFM1 AIFM2 AK2 AK3 AKAP1 AKAP10 ALDH18A1 ALDH4A1 ALDH5A1 ALDH6A1 ALDH7A1 ANXA6 APEX1 ARAF ARGLU1 ARID4B ARL2BP ARMC1 ARMCX3 ASS1 ATAD3A ATF2 ATG4D ATP5F1D ATP5MG ATP5MK ATP5PD ATPAF1 ATPSCKMT BAK1 BCAP31 BCKDHA BCKDK BCL2L1 BCL2L13 BECN1 BLOC1S2 BRI3BP CA5B CAPN1 CAVIN1 CBR4 CCAR2 CCDC51 CDC25C CDK1 CERT1 CHCHD10 CHCHD2 CHCHD3 CHCHD4 CIAPIN1 CISD2 CLIC1 CLIC4 CLPP CMC2 CNR1 COA3 COQ10A COX10 COX14 COX4I1 COX5B COX7A2 COX7A2L COX7B CPNE3 CPT1A CPT2 CREBZF CRYAB CWC15 CYB5B CYC1 DAP3 DCAF8 DCPS DDIT4 DEGS1 DELE1 DHFR DHRS4 DHTKD1 DIABLO DLAT DLGAP5 DLST DMAC2 DNAJA3 ECHDC3 ECHS1 ELK3 FASTKD5 FBXO7 FBXW8 FDX1 FECH FEN1 FIS1 FKBP10 FKBP4 FLVCR1 FOXK2 FUNDC2 GABARAPL1 GARS1 GCAT GFM1 GHITM GOLPH3 GOT2 GPD2 GRAMD4 GRPEL1 GRSF1 GSK3A GSR HADHA HADHB HAX1 HDHD5 HEATR1 HJURP HK1 HK2 HKDC1 HS1BP3 HSPA4 HSPA5 HSPD1 IDE IDH1 IDH2 IDH3A IDH3B ILF3 IMMT ISCU IVD JTB KANK2 KIFBP KLC2 LIG1 LIG3 LRRK1 MAPK1 MAVS MCAT MCL1 MCU MCUR1 ME1 MFN2 MGST1 MICU1 MICU2 MIEF1 MIGA1 MIMS2 MIPEP MMADHC MMUT MPV17 MPV17L2 MRPL10 MRPL11 MRPL12 MRPL13 MRPL15 MRPL17 MRPL18 MRPL27 MRPL3 MRPL4 MRPL43 MRPL45 MRPL49 MRPL51 MRPL53 MRPL54 MRPL58 MRPS10 MRPS17 MRPS18A MRPS18B MRPS21 MRPS28 MRPS34 MRPS6 MRPS7 MRS2 MSRB3 MTARC2 MTCH1 MTERF3 MTFR1 MTHFD1L MTHFD2 MTHFS MTX2 MUL1 MXD1 MYO19 NACC2 NAPG NARS2 NBR1 NCBP1 NDFIP2 NDUFA7 NDUFAF6 NDUFB10 NDUFB2 NDUFB9 NDUFC2 NDUFS1 NDUFS4 NDUFS6 NDUFV3 NFKB1 NFS1 NIPSNAP2 NLRX1 NOL6 NR3C1 NRDC NUDT9 OAT OGDH OGT OPA1 P4HA1 PACS2 PARL PARP1 PC PCCB PDHA1 PDZD8 PGAM5 PGRMC1 PHB2 PI4K2A PINK1 PITRM1 PMPCA PMPCB PNKD POLDIP2 POLG POLRMT PPP1CC PPP1R15A PPTC7 PRDX3 PRELID1 PRELID3B PRKACA PRKCA PRR14L PSEN1 PTCD2 PTCD3 PTRH2 PUS1 PYCR1 QRSL1 RAB11FIP5 RAB29 RAB32 RAB5IF RAD51 RAD51C RANBP2 RCC1L RDH13 REXO2 RHOT1 RIPK1 RPS3 RPS6KB1 SAMM50 SCCPDH SCO1 SCP2 SDHAF2 SDHD SELENOO SFXN1 SFXN3 SHMT2 SIRT1 SIRT2 SIRT4 SIRT5 SLC25A12 SLC25A13 SLC25A24 SLC25A3 SLC25A30 SLC25A36 SLC25A37 SLC25A38 SLC25A4 SLC25A44 SLC25A51 SLC35F6 SLC44A1 SLC44A2 SMDT1 SMURF1 SPART SPG7 SQOR SRC SSBP1 STING1 STMP1 STOM STX17 SUCLA2 SUCLG2 SUPV3L1 TFAM TGM2 TIMM10 TIMM23 TIMM44 TMBIM6 TMEM11 TMEM135 TMEM14C TMX2 TNRC18 TOMM20 TOMM40 TOMM40L TOMM5 TOMM70 TOP3A TP53 TRAK1 TRAK2 TRIT1 TRNT1 TSPO TUFM TXN2 UBA1 UCP2 UQCC1 UQCR11 UQCRH UQCRQ USP30 USP48 VASN VDAC1 VDAC2 VPS35 VSIG10L VWA8 WDR81 XPC YARS2 YKT6 YME1L1 ZDHHC8 ZFYVE1 ZMIZ2

Column: 12864_2025_12158_MOESM20_ESM.xlsx-Table_S19-Unnamed_2
Genes (935): AAMP AAR2 ABT1 ACO2 ACTN1 ACTN2 ACTN3 ACTN4 ADAT2 AFAP1L1 AFG3L2 AFP AHCYL2 AIF1 AIMP2 AIPL1 AK1 ALKBH2 ALKBH3 ALKBH7 ALKBH8 ALYREF AMOTL2 ANGEL2 ANKZF1 ANP32A ANP32B ANXA2 ANXA7 AP2S1 AP3B1 AP3D1 APEH APOC3 ARCN1 ARF1 ARF3 ARF4 ARFRP1 ARL1 ARL2 ARL4A ARL4D ARL5A ARL6 ARPC1A ARPC1B ARPP19 ASCC3 ASMT ASPH ATG9A ATP1A1 ATP1A2 ATP2A1 ATP5F1C BAG2 BBS4 BFSP1 BMI1 BRCC3 BRD2 BRIX1 BUB3 C1D C1QBP CACNB2 CACYBP CALCB CALM1 CAND1 CAPRIN1 CASC3 CAT CCDC124 CCDC126 CCDC47 CCDC59 CCNT1 CCT2 CCT3 CCT6A CDC27 CDC42 CDC5L CDH6 CDK13 CDK9 CELF3 CEP120 CFAP144 CFAP20 CFAP52 CFD CFL1 CHCHD3 CIAO1 CISD1 CITED2 CLASRP CLGN CLK3 CLP1 CLSTN3 CLTC CMTR1 CNBP CNDP2 CNEP1R1 CNN1 CNN2 CNN3 CNOT10 CNOT7 CNOT9 CNP COA6 COL1A1 COL2A1 COMP COPB1 COPG2 COPS7B COQ5 CORO1A CORO2A CPLX1 CPNE1 CPSF2 CPSF3 CPSF4 CRABP1 CRCP CREBL2 CRYAB CRYBB1 CRYZ CSNK1A1 CSRP1 CSRP3 CSTF2 CTNNB1 CTU1 CTU2 CWC15 CXCL9 CXXC1 CYB5A CYBA CYCS DAW1 DBI DBP DBT DCN DCTN2 DDIT3 DDX1 DDX19A DDX27 DDX56 DEF8 DENR DGCR8 DHX36 DHX38 DHX9 DIMT1 DNA2 DNAAF10 DNAAF2 DNAI1 DNAJA1 DNAJC14 DNAJC17 DNAJC2 DNAJC27 DNASE1 DNM1 DNTTIP2 DQX1 DRC7 DUSP14 DYDC1 DYNLL1 DYNLL2 ECE2 ECHDC1 ECHS1 EDF1 EEF1A2 EEF1B2 EEF2 EHD1 EIF1 EIF1AD EIF2B1 EIF2B2 EIF2S1 EIF2S3 EIF3B EIF3CL EIF3D EIF3H EIF3I EIF3J EIF3K EIF3L EIF4EBP1 EIF5A EIF6 ELAC1 ELOF1 EMC2 ENO3 ENPP2 ENPP3 EPB41 ERAL1 ERCC3 ERCC6L ERCC8 ERH ERP29 ETAA1 ETHE1 EXOSC2 EXOSC3 EXOSC8 EZH1 EZR F11R FABP1 FABP3 FABP5 FABP7 FADD FAM32A FASTKD3 FBN1 FBXO2 FBXW2 FBXW7 FCF1 FDPS FEN1 FHIP1B FKBP10 FKBP1A FKBP1B FKBP3 FKBP6 FKBP9 FSD1 FXN G3BP1 GADD45A GADD45B GAPDHS GATC GDI1 GEMIN6 GEMIN7 GEMIN8 GFM2 GGCT GK GK5 GLE1 GMFB GMFG GNB1 GNB2 GNL3L GOT2 GPATCH4 GPR161 GRWD1 GSTCD GTF2F1 GTPBP1 GTPBP8 GTSF1 GTSF1L GYS1 H3-3B H3-5 H3C13 H3C3 H4C4 HAGH HARS1 HDAC1 HDDC2 HEXIM1 HGS HIBADH HINT2 HINT3 HMGB1 HMGN4 HNRNPA1 HNRNPA2B1 HNRNPF HNRNPK HPCA HSD17B10 HSP90AA1 HSP90AB1 HSP90B1 HSPA1A HSPA1L HSPA5 HSPA8 HSPA9 HSPB1 HSPB3 HSPE1 IDE IDH2 IFNG IFT22 IFT27 IKZF3 IL2 IMP4 INTS12 INTS7 IPO13 IQCF5 ISG20L2 JCAD JUNB KANK2 KCNMA1 KCNQ3 KGD4 KIAA2012 KIF3C KRI1 KRR1 KYAT3 LACTB2 LAMTOR2 LASP1 LDHA LDHB LIMD2 LIN7A LIN7B LLPH LRRC59 LSM1 LSM12 LSM14A LSM4 LSM5 LSM8 LTA4H LUC7L3 LY6D LZTFL1 MACO1 MAGOHB MAK16 MAMSTR MANF MAP10 MAP1LC3B MAPRE1 MAPT MARCKS MBLAC2 MCM3 MCRIP2 MCTS1 MDH1 MDH2 MED10 MED18 MED31 METAP1 METTL1 METTL13 METTL2A MFAP1 MIF4GD MLST8 MMP9 MORN4 MOV10 MRFAP1L1 MRPL1 MRPL10 MRPL11 MRPL12 MRPL13 MRPL15 MRPL16 MRPL17 MRPL18 MRPL2 MRPL22 MRPL24 MRPL3 MRPL32 MRPL33 MRPL35 MRPL38 MRPL4 MRPL42 MRPL43 MRPL46 MRPL48 MRPL50 MRPL53 MRPL57 MRPL58 MRPL9 MRPS12 MRPS14 MRPS16 MRPS17 MRPS18C MRPS2 MRPS21 MRPS25 MRPS26 MRPS28 MRPS30 MRPS33 MRPS35 MRPS5 MRPS6 MRPS7 MRTO4 MSH2 MSN MTFMT MYH10 MYL1 N4BP2L1 NAA50 NABP2 NAT1 NCBP2 NDRG2 NDRG3 NDUFS6 NEDD1 NELFE NFE2L1 NFX1 NFYA NGDN NHP2 NIFK NLE1 NMD3 NME1 NME2 NMT2 NOC2L NOL11 NOL12 NOP16 NPPA NPPB NRN1 NSA2 NSFL1C NSRP1 NSUN3 NSUN4 NUCKS1 NUDT16 NUDT21 NUTF2 NXF1 NXT2 ODAD4 OLFML2B OSR1 OSR2 OSTC OVOL1 P4HA1 PAAF1 PABPC1 PABPN1 PAFAH1B2 PAFAH1B3 PAIP2 PAPOLA PARK7 PC PCBP4 PCGF3 PCGF5 PDE12 PEBP1 PEX5 PFDN1 PFKFB2 PFN1 PFN3 PFN4 PHAX PHPT1 PHTF1 PIERCE2 PIN4 PLA2G1B PLCB1 PLD6 PLEKHJ1 PLRG1 PMP2 PNO1 PNOC PNRC2 POLG2 POLR1C POLR1D POLR2C POLR2G POLR2J POLR2K POLR2L POLR3A POLR3C POLR3GL POMP POP4 PPARGC1A PPIA PPIB PPIC PPID PPIH PPIL1 PPIL6 PPP1CA PPP1CB PPP1CC PPP1R1B PPWD1 PQBP1 PRDM6 PRDX1 PRDX2 PRDX3 PRKAB1 PRKAR2A PRKRA PRM3 PRMT6 PROCA1 PRP4K PRPF18 PRPF19 PRPF38A PRPF4 PRPF6 PSIP1 PSMA1 PSMA6 PSMC2 PSMD7 PSMG3 PSPC1 PTBP1 PTCD3 PTDSS1 PTMA PTPRN PTRH2 PVALB PWP1 PWWP3A PYM1 QARS1 QKI R3HDM2 R3HDM4 RAB11B RAB15 RAB19 RAB21 RAB25 RAB26 RAB27B RAB28 RAB30 RAB39B RAB3A RAB3B RAB3C RAB4A RAB5A RAB5C RAB7B RAB8A RABL3 RABL6 RAC2 RACK1 RAN RAP1A RAP1B RAP2C RAPGEF2 RASL11B RASL12 RBFOX3 RBM18 RBM4 RBM48 RBM5 RBM7 RBMS2 RBMXL2 RCL1 RDX REPIN1 RERG RERGL REXO2 REXO5 RHOA RHOC RHOF RHOT1 RHOT2 RHOU RIDA RIMKLB RIOK3 RMI1 RNASE1 RNASE10 RNASE4 RNASE6 RNASEH2A RNASEH2B RNASEH2C RNASEK RND1 RNF10 RNF11 RNF112 RNF114 RNF13 RNF138 RNF141 RNF146 RNF181 RNF20 RNF207 RNF8 RNPS1 RPL10A RPL10L RPL13A RPL15 RPL18A RPL19 RPL23 RPL24 RPL26 RPL27 RPL27A RPL29 RPL30 RPL35 RPL35A RPL36 RPL36A RPL37 RPL37A RPL38 RPL39 RPL4 RPL5 RPL6 RPL7 RPL7A RPL8 RPLP1 RPLP2 RPP25L RPP30 RPP38 RPS10 RPS11 RPS12 RPS13 RPS15 RPS15A RPS16 RPS18 RPS19 RPS19BP1 RPS20 RPS21 RPS23 RPS24 RPS25 RPS26 RPS27 RPS27L RPS28 RPS29 RPS3 RPS3A RPS4X RPS5 RPS7 RPS9 RPSA RPUSD1 RRAGA RRP15 RSL24D1 RSPO3 RSRC1 RSRC2 RTCA RTCB S100A1 S100A16 S100A4 S100B SAR1A SAR1B SARS1 SBDS SBNO2 SBSPON SCG3 SEC13 SEC61A1 SEC61A2 SEH1L SEMA3C SENP7 SEPTIN1 SEPTIN2 SEPTIN3 SERPINH1 SF3A1 SF3B3 SF3B5 SFN SH3RF1 SHFL SIKE1 SKIC8 SLC25A11 SLC25A4 SLC25A5 SLC25A6 SLC7A6OS SLU7 SMARCA4 SMC1A SMG8 SMN2 SMU1 SNAI2 SNCG SND1 SNRNP25 SNRNP35 SNRPA SNRPC SNRPD1 SNRPD2 SNRPF SNRPN SNU13 SNUPN SNW1 SOBP SPART SPON1 SPRYD7 SPSB3 SRP14 SRP19 SRP54 SRPRA SRRT SRSF2 SRSF3 SSB SSR1 SSU72 STARD5 STMN1 STMN3 STRAP STRBP STRN3 STX7 STXBP1 SUGT1 SUMO2 SUMO3 SURF6 SZRD1 TAF9 TAGLN TAGLN2 TARBP2 TARS1 TARS3 TBC1D2 TBCA TCEA1 TDP2 TDRD7 TECR TENT2 TEX14 TFB1M TFB2M THEM6 THG1L THOC3 THOC7 THUMPD1 TIFA TMA7 TMCO2 TMED10 TMEM214 TMEM35A TNNC1 TNPO1 TOE1 TONSL TP53 TRA2B TRAF6 TRAP1 TRDMT1 TRIM2 TRIM21 TRIM45 TRIM54 TRIM9 TRIP12 TRIP6 TRMT10A TRMT10B TRMT112 TRMT1L TRMT5 TRMT6 TRNAU1AP TSN TTC1 TTC27 TTC9C TUFM TXN TYW3 U2AF1 U2AF1L4 UBA1 UBA52 UBB UBC UBE2B UBE2L3 UBE2M UBE2N UBE2W UCHL1 UCHL3 UCHL5 UHRF1 URGCP URM1 USB1 USO1 USP10 USP4 UTP14A UTP15 VAV1 VEGFB VIM WARS1 WDFY1 WDR44 WDR74 WDR77 WDR89 XYLB YBX1 YRDC YTHDF2 YWHAE YWHAH YWHAQ YWHAZ ZC3H12A ZC3H14 ZC3H15 ZCRB1 ZFP69 ZFX ZGPAT ZMAT3 ZMAT4 ZMAT5 ZNF135 ZNF143 ZNF181 ZNF19 ZNF205 ZNF22 ZNF227 ZNF274 ZNF326 ZNF345 ZNF512 ZNF526 ZNF574 ZNF668 ZNF746 ZNRF1 ZRANB1

Column: 12864_2025_12158_MOESM23_ESM.xlsx-Table_S22-Unnamed_1
Genes (107): ACO2 AFG3L2 ALKBH3 ALKBH7 ATP5F1C C1QBP CHCHD3 COA6 COQ5 CRYAB CWC15 DBT DDX1 DNA2 ECHS1 ERAL1 ETHE1 FASTKD3 FEN1 FKBP10 FXN GATC GFM2 GK GOT2 GTPBP8 HINT2 HSD17B10 HSPA5 HSPA9 IDE IDH2 KANK2 KGD4 LACTB2 LRRC59 MDH2 MRPL1 MRPL10 MRPL11 MRPL12 MRPL13 MRPL15 MRPL16 MRPL17 MRPL18 MRPL2 MRPL22 MRPL24 MRPL3 MRPL32 MRPL33 MRPL35 MRPL38 MRPL4 MRPL42 MRPL43 MRPL46 MRPL48 MRPL50 MRPL53 MRPL57 MRPL58 MRPL9 MRPS14 MRPS17 MRPS18C MRPS21 MRPS25 MRPS26 MRPS28 MRPS30 MRPS5 MRPS6 MRPS7 NDUFS6 NGDN NSUN3 NSUN4 P4HA1 PARK7 PC PDE12 PLD6 POLG2 PPP1CC PRDX3 PTCD3 PTRH2 REXO2 RHOT1 RHOT2 RIDA RPS3 SLC25A4 SLC25A5 SLC25A6 SPART TFB1M TFB2M THG1L TP53 TRAP1 TRMT5 TUFM UBA1 UBB
